Paper: PMC6344308
Source: Rummagene, which extracts columns of genes from supplementary tables. Genes are given as human symbols even where the study used another organism, and not in the table's order.

Column: v1.xml-Table_3-Marker
Genes (21): CLDN11 ALDH1L1 PTPRC ADORA3 CD68 PROS1 CCL2 GFAP LGMN MOG CD40 MBP HEXB TREM2 LTC4S TMEM119 CSPG4 SOX10 SELPLG C1QA ITGB2
